Paper: PMC5713451
Source: Rummagene, which extracts columns of genes from supplementary tables. Genes are given as human symbols even where the study used another organism, and not in the table's order.

Column: ijms-18-02485.nxml--Gene
Genes (20): TP53, GRIN2A, CSMD1, DPP10, CSMD3, LATS1, PREX2, PPP6C, NOTCH2, MYCN, ARID1A, SUFU, CASP8, SMO, NOTCH1, DCC, PTCH1, WHR1, CSMD2, PTPN14
